Paper: PMC7699345
Source: Rummagene, which extracts columns of genes from supplementary tables. Genes are given as human symbols even where the study used another organism, and not in the table's order.

Column: pharmaceuticals-13-00404.nxml--Protein_Symbol
Caption: **Table 2**  In silico-predicted relevance of biotargets and corresponding hypoglycemic activity of bornyl derivatives 1PPARDFFAR1DPP4PYGLPTPN1FFAR4AMY2APFKMGIPRPPARAGLP1RPDK4TAAR1MGAMPPARGPYGMSUR1FFAR3GCGRSGLT2FBP1FFAR2GCGPCK1
Genes (24): GIPR, GCGR, GLP1R, DPP4, PPARG, PYGL, ABCC8, GCG, AMY2A, PTPN1, FBP1, PYGM, SLC5A2, PFKM, FFAR2, FFAR4, PCK1, TAAR1, PPARA, FFAR1, PPARD, MGAM, FFAR3, PDK4
